Paper: PMC11500612
Gene lists read by software from the paper's tables and supplementary files (Rummagene). Names were converted to human gene symbols, whatever the organism studied; row order is not kept.

Column: jb.00102-24.nxml-TABLE_1-Compound
Genes (5): CLIC1, GPANK1, MSH5, C6orf47, BAG6

Column: jb.00102-24-s0001.pdf-13-Unnamed_0
Genes (6): PRB3, CLIC1, MSH5, C6orf47, BAG6, GPANK1
